Paper: PMC4334727
Source: Rummagene, which extracts columns of genes from supplementary tables. Genes are given as human symbols even where the study used another organism, and not in the table's order.

Column: v1.xml-Table_1-Unnamed_0
Genes (9): PTPRR, DUSP6, DUSP22, PTPRC, PTPN1, PTPN2, PTPN5, DUSP3, PTPRF
